Paper: PMC6308232
Source: Rummagene, which extracts columns of genes from supplementary tables. Genes are given as human symbols even where the study used another organism, and not in the table's order.

Column: 41598_2018_36429_MOESM1_ESM.docx-3-Unnamed_5
Caption: We collected genotype data from the Norwegian DemGene network consisting of 2,893 cases and **1**  Supplementary Material
Genes (11): ABCA7, BIN1, CASS4, CLU, CR1, EPDR1, FERMT2, PILRA, SLC24A4, SORL1, SPI1
